Paper: PMC12411032
Gene lists read by software from the paper's tables and supplementary files (Rummagene). Names were converted to human gene symbols, whatever the organism studied; row order is not kept.

Column: 1619237.f1.xlsx-Table_S1-Table_S1_Details_of_the_527_DEGs_identified_in_the_merged_GSE112366_GSE179285_and_GSE186582_dataset
Genes (520): EDNRA, FOS, COL12A1, EGFL6, LCN2, ENTPD5, LAMP3, ASPHD2, CRELD2, CLC, FKBP11, TCIRG1, CLDN18, XK, SCIN, SLC6A4, THY1, PLA2G7, SLC6A14, PCDH17, PTGDS, IL1R1, SUSD2, TLR2, PIGZ, PTGS2, CYP1B1, CH25H, FRMD1, NR4A2, ELL2, S100A8, ANXA13, PROK2, C2CD4A, CHRDL2, MYO1A, A1CF, REG1A, HLA-DPA1, NCF2, TLCD4, LATS2, FAM151A, BACE2, DSP, EFNA1, DERL3, CYP3A4, TIMP1, EGR1, TAGLN, GIP, CEBPB, HSPA6, ABCB1, HBB, RGMB, REG1B, IGSF6, ELL3, MMP12, IYD, CXCL3, SMPDL3A, SLC39A5, FLVCR1, REG4, LYPD6B, EDN3, VAV3, DDC, HOXA5, TRIB2, HS3ST1, GRAMD1C, CXCL5, C4BPB, DNASE1, ZCCHC24, SLC5A12, GKN2, COL18A1, SLC10A2, APOA1, TNFRSF17, LY96, FLRT3, NTS, SLC23A1, CAPN13, TMEM37, CBS, CXCL10, STRADB, TGFBI, LGALS2, AKAP19, HMGCS2, DEPDC7, CXCL13, SLC7A11, SELL, APOB, GPX8, GUCA2B, CCN4, CDC25B, CD274, TRNP1, VNN1, CFB, FGR, PDE4B, GBP1, ANK3, LRG1, CXCR2, PARP9, SPINK1, BTN3A3, EPB41L4B, STAT1, NPC1L1, GBP4, SAMD9L, CCL4, FPR1, ACSL1, COL1A1, MAOA, IL13RA2, PIM2, ANO5, AMN, CLDN8, PDPN, RUNDC3B, CLEC7A, BAG3, TUBAL3, RGS1, CXCL2, CPO, ANXA5, LILRA5, TMTC1, MYEOV, SLC28A1, NAAA, LILRB2, PXDN, TDP2, BCL6, COL15A1, LPL, IER3, CDH1, PKIB, PROM1, MMP3, PRLR, CCN1, PFKFB3, MAP7D2, CLIC6, CTHRC1, FOLH1, EDN2, CHMP4C, LPCAT1, CARD6, TNFSF13, ZG16B, SLC13A2, LYN, PLOD2, MT1M, TNFAIP6, TNIP3, SPMIP6, SLC5A11, MUC1, PI3, RARRES1, SLC6A19, VIPR1, FIBIN, ANXA3, ATF3, MMP1, CXCL11, ZNF91, SNX10, PCDH7, DUSP4, SLPI, TFF2, RAPGEFL1, MRAP2, IFI44, FAP, AGXT2, TREM1, FOXQ1, NID1, NLRC5, CNKSR3, SOCS3, ISX, GZMB, STEAP4, CHP2, HSD11B2, ADGRE2, TPM2, GPR171, MTMR11, S100P, COL4A1, NUCB2, ADGRL4, SPAG4, IRAK3, CALHM6, GNG4, CHN2, ANXA10, BMP3, CLDN2, FMO5, CRIP1, CHI3L1, IL17RB, DPEP1, GUCY2C, TNFSF13B, BEST4, MUC4, SERPING1, RGS5, CLCA4, ADGRF1, MCAM, CR2, BST2, CYP2J2, GDPD2, C1S, TAP1, PCK1, LYPD1, MT1E, SPP1, PHLPP2, FCER1G, CFI, WARS1, CDHR5, CA2, TLR8, DUOXA2, PGC, HLA-DRB4, MNDA, P2RY13, CLRN3, FMO4, FAM241A, MMP10, ISG20, COL5A2, MMP7, PRKG2, CCL2, HPGDS, ROBO4, CXCL6, CLEC4E, NELL2, RAB31, PLEK, FCN1, LRRC19, ZNF439, KCNE3, SLC23A3, AGR3, TFF1, VWF, TGM2, SATB2, RNF128, MALL, KLK10, TNFAIP2, VSIG10, ABCA8, ERBB3, ZNF57, LGR5, RGS18, LST1, SLC13A1, UGT2A3, WNT5A, FOXD1, APOC3, VNN2, MEP1B, IL1RN, HTRA1, ADH1C, TINAG, MMP19, S100A12, GNLY, ACSF2, CD55, CSF3R, CLDN1, IGFBP7, GJA1, IL6, SLC16A9, ACOX2, EGR3, LAIR2, ADM, CTSK, PYY, PDK2, CSF2RB, PRDM1, CFP, ARL14, MEP1A, MT1F, CASP6, BHLHE22, CHDH, SLAMF7, TMEM158, TRIM69, PSMB9, SOD2, IGDCC4, PTPRR, BLVRA, RETSAT, CASP10, GREM1, SPIB, SLC15A1, ASPA, PADI2, SPARC, INHBA, CES2, ZG16, COL7A1, VCAN, SLC3A1, LAMC1, BCL2A1, SLC26A2, PLS3, CHST15, SELP, COL6A3, MOGAT2, PDZK1, FGFR3, IL1B, G6PC1, DUOX2, ABCG2, SLAMF8, TMEM45A, APOL3, THBS2, ACTG2, PTAFR, CDKN2B, CYP2S1, FBXO6, PDZK1IP1, FCGR3B, C2, PECAM1, HEPACAM2, CDH17, SLC19A3, DHRS11, MMP2, SLC26A3, HSD17B2, SPINK4, CCL11, ADAMTS1, TPH1, CEACAM6, NAMPT, CLEC4A, NIBAN1, CXCL9, IFITM3, MGP, SULT2A1, TDO2, SOAT2, IGFBP5, CYP4F2, PLAU, CD93, TCN1, GBP5, PPBP, SERPINA3, LAMA1, MXRA5, SRGN, ADAMTS5, FBN1, VIL1, PLAUR, DMBT1, RPS6KA2, TYMP, APOL1, LOXL2, OCLN, IDO1, HIF1A, CYP4F11, SCAPER, GPR160, SLC17A8, TNNC2, TMPRSS3, SSTR1, PRR15, FMO1, CEACAM5, MAFF, SLC28A2, LAMA4, ACSL4, RGS13, CCL20, CUBN, TMEM200A, CPA2, SLC2A3, CMBL, SLC17A4, COL3A1, TAGAP, HSD3B1, FPR2, FABP1, C1R, SLC22A5, LILRB3, PAQR5, ICAM1, CMTM2, CCR1, G0S2, CYP4F12, CPNE2, AREG, KLF5, S100A9, IFITM1, ENPP3, CCL23, AQP9, DYSF, PPARGC1A, TRHDE, NFKBIZ, CASP5, XPNPEP2, CXCL1, COL1A2, CDHR1, PFN2, MAP3K20, CYP2B6, TMPRSS15, EPHX2, SELE, AKR1B10, CCN2, CDH11, ANKRD22, CSTA, TFPI2, FZD7, PXMP2, TRPM6, IFITM2, ALDOC, RNF24, AP1AR, CATSPERB, CNTN3, SRPX2, ANGPTL2, LUM, ACTN1, NEURL1B, KCND3, NOS2, NAALADL1, S100A11, IGSF9, BASP1, EPCAM

Column: 1619237.f1.xlsx-Table_S2-Unnamed_3
Genes (221): ALDH3B1, RALGDS, BIVM, TSSC4, TK2, IL12RB2, TIMM22, TMEM176A, MOB3C, NEK3, BTLA, ORAI2, IL12RB1, HPS1, CDK10, FAAH, ZNF696, CHP1, CLEC5A, RNPEP, ARHGEF3, ENTR1, DSC2, MPC1, CTSO, MYLK4, XAF1, IFIT2, USP10, TDRKH, MKNK1, IFI44, TSPAN32, KCNN4, ZFP30, RNF44, DCP2, IL23R, POLD3, ACOT1, RDH13, MPZL1, NSUN2, SCGB3A1, GSN, FXYD6, RTKN2, CLEC10A, GOLPH3L, STXBP2, INSC, HMBS, HPCAL4, EPHX1, ASCL2, RBM6, SGMS2, H2AC6, APOL3, B9D2, PLAU, IFI44L, FAM43A, TNFRSF13C, PTGR3, OAS3, KHK, LIAT1, ABHD14B, VENTX, IFT56, BCL2L11, TMEM59, KREMEN1, NSMF, HYCC1, ARHGAP24, FHL3, SNIP1, ICAM3, RSAD2, GSDMB, CBS, BORA, HSD17B11, SH3TC1, GAL3ST4, ACOT4, EXT2, PPP2R5D, SERPINB8, PLPP5, POLR2J, LRRC23, OPN3, KIAA0513, SERPINB10, UBE2D1, PLIN2, TRAF3IP3, STAT5B, CDKN1C, HLA-G, CYSTM1, TMEM185B, UBA7, IMPDH2, TUBB, ALS2CL, TRIB3, PRR5L, C2orf42, ACSL1, ALDH2, TG, CNTNAP1, RTL6, SUPT20H, SURF2, DUS2, F12, USB1, TSEN2, ZFHX3, KLHL3, BRAT1, TNFAIP2, CARD9, TAGLN2, OTUD6B, MASTL, GLB1L2, ADCY7, WDR4, SLC16A10, SEC14L1, CERS2, TEF, LMNB1, HBZ, NOTCH2, SANBR, EDN1, HLA-F, CASC3, KRT86, ADGRG5, DAP, PRPF31, NDUFS5, CREG1, BLVRB, RAB20, GDI2, NME4, PRKCA, HOXA2, STK11, HSD17B4, ARMH1, ITGA4, PTGR2, ELOVL5, CHST15, SLC75A1, TOMM7, RETSAT, TMEM218, FCGR2C, ITGB7, MAGEF1, GYPB, HERC5, ITGAM, GPR160, SOAT1, IFI6, TRIM8, MIMS2, ABTB3, IP6K2, TMED3, GLRX, PYGL, GRAMD4, ZNF101, CRLF3, QPCT, MGST1, LILRA4, IFIT1, SLC44A2, TMEM229B, TNFSF8, MYO5C, RRP36, CORO2A, TEFM, DEF8, PLEKHO2, TNNT3, TRAPPC1, DUSP3, MEAF6, NT5C3B, FSCN1, RGCC, C17orf67, KLF6, NECAP1, CSF3R, PDZK1IP1, PTGDS, DHRS1, DST, AMPD3, STK32B, CDKN2B, ORMDL3, BRD7, SLC5A11
